Paper: PMC12149181
Source: Rummagene, which extracts columns of genes from supplementary tables. Genes are given as human symbols even where the study used another organism, and not in the table's order.

Column: Table1.docx-1-Gene
Genes (21): CETP PROZ SELENOP BLVRB ORM1 LCP1 GSR CD5L PRDX2 HBA1 MMP2 SERPINA11 APOA2 SERPINA10 CAT ALDOC LCAT APOB HYDIN CA2 CA1

Column: Table1.docx-2-Gene
Genes (19): CA2 CRP SERPINA1 HYDIN HBA1 FGG LYVE1 PGLYRP2 SERPINA4 CLEC3B AOC3 FGB CHL1 FGA HBB C4BPA LBP MINPP1 DBH
